Paper: PMC4877570
Source: Rummagene, which extracts columns of genes from supplementary tables. Genes are given as human symbols even where the study used another organism, and not in the table's order.

Column: celldisc201614.nxml--Gene
Caption: 20 genes that were enriched by approximately 10-fold or above were chosen for validation (**Table 1**)  A list of genes with high enrichment to be validatedZGPATSTK11CENPJMAP3K8LIMK1UBL4APPAP2AWDR48RAD23BOCIAD2PTCD1USP47RIOK2DDB1HDAC3CAPN7HES3DCAF8RNF13KLK9
Genes (20): CAPN7, CPAP, DCAF8, DDB1, HDAC3, HES3, KLK9, LIMK1, MAP3K8, OCIAD2, PLPP1, PTCD1, RAD23B, RIOK2, RNF13, STK11, UBL4A, USP47, WDR48, ZGPAT
